Paper: PMC5786548
Source: Rummagene, which extracts columns of genes from supplementary tables. Genes are given as human symbols even where the study used another organism, and not in the table's order.

Column: fimmu-09-00014.nxml--Gene_protein
Caption: to identification of patient-specific tumor antigens generated by somatic mutations in individual tumors (Table **3**)  Validated mutant antigens identified by WES and recognized by CD8 T cellsSETDB1METTL17ALDH1A1CDKN2ATKTTMEM48AKAP13OR8B3SEC24AEXOC8MRPS5PABPC1KIF2CPOLA2CCT6ATRRAPDNMT1PABPC3MAGE-A10FMN2WASLMAGEA6B15Cw5PDS5AMED13A30FLNAKIB1BKFI1BPB38Cw12NARFLPPFIA4CDC37L1MLL3B44DOPEY2TTBK2KIF26BSPOPCDK4RETSATB37CLINT1COX7A2FAM3CCSMD1PPP1R3BCDK12CSNK1A1GAS7MATNHAUS3MTFR2CHTF18MYADMHERC1HSDL1
Genes (49): AKAP13, ALDH1A1, CCT6A, CDC37L1, CDK12, CDK4, CDKN2A, CHTF18, CIAO3, CLINT1, COX7A2, CSMD1, CSNK1A1, DNMT1, DOP1B, EXOC8, FAM3C, FLNA, FMN2, GAS7, HAUS3, HERC1, HSDL1, KIF26B, KIF2C, KMT2C, MAGEA6, MED13, METTL17, MRPS5, MTFR2, MYADM, NDC1, NDUFB4, OR8B3, PABPC1, PABPC3, PDS5A, POLA2, PPFIA4, PPP1R3B, RETSAT, SEC24A, SETDB1, SPOP, TKT, TRRAP, TTBK2, WASL
